Gene lists read by software from the paper's tables and supplementary files (Rummagene). Names were converted to human gene symbols, whatever the organism studied; row order is not kept.

Genes (10): NR2F1, HMGCR, DGAT1, FASN, BHLHE41, ACAT1, DGAT2, IFI27, GAPDH, CPT1A
Column: mmc1.docx-2-Unnamed_0

Paper: PMC10751830
